Paper: PMC7007693
Source: Rummagene, which extracts columns of genes from supplementary tables. Genes are given as human symbols even where the study used another organism, and not in the table's order.

Column: 13059_2020_1934_MOESM2_ESM.xlsx-human_TF_CR-Unnamed_2
Caption: that are likely regulators of a target gene set by searching for Cistrome DB [1**2**]  Additional file 2: Table S1. Cistrome profile annotation table including TR ChIP-seq and TF motifs
Genes (1276): ADNP, ADNP2, AEBP2, AFF1, AFF4, AGO1, AGO2, AHCTF1, AHR, ALKBH3, ALX4, APOBEC3B, AR, ARID1A, ARID1B, ARID2, ARID3A, ARID3B, ARNT, ARNT2, ARRB1, ASCL1, ASCL2, ASH1L, ASH2L, ASXL1, ATF1, ATF2, ATF3, ATF4, ATF5, ATF6, ATF7, ATF7IP, ATOH1, ATRX, AUTS2, BACC1, BACH1, BACH2, BAHD1, BANF1, BANP, BARHL1, BARX1, BARX2, BATF, BATF3, BBX, BCAT1, BCL11A, BCL11B, BCL3, BCL6, BCLAF1, BCOR, BDP1, BHLHE40, BHLHE41, BMAL1, BMAL2, BMI1, BPTF, BRCA1, BRD1, BRD2, BRD3, BRD4, BRD7, BRD9, BRF1, BRF2, BRPF3, BTAF1, BTF3, CALU, CAMTA1, CAMTA2, CARM1, CASP8AP2, CASZ1, CAVIN1, CBFA2T2, CBFA2T3, CBFB, CBX1, CBX2, CBX3, CBX4, CBX5, CBX6, CBX7, CBX8, CCND2, CCNT1, CCNT2, CCR5, CD34, CD59, CD74, CDC5L, CDCA2, CDK12, CDK2, CDK6, CDK7, CDK8, CDK9, CDKN1B, CDX1, CDX2, CEBPA, CEBPB, CEBPD, CEBPE, CEBPG, CEBPZ, CENPC, CENPT, CGGBP1, CHAMP1, CHAT, CHD1, CHD2, CHD3, CHD4, CHD5, CHD7, CHD8, CHRM2, CIC, CIITA, CLOCK, CNOT3, COIL, COPS2, CREB1, CREB3, CREB3L1, CREB3L2, CREB3L4, CREBBP, CREBL2, CREM, CRY1, CSDE1, CSNK2A1, CTBP1, CTBP2, CTCF, CTCFL, CTNNB1, CTRL, CUX1, DAXX, DBP, DCP1A, DDIT3, DDX11, DDX20, DDX21, DDX5, DEAF1, DEK, DICER1, DIDO1, DKK1, DLX1, DLX2, DLX4, DLX6, DMRT1, DMRT2, DNMT1, DNMT3A, DNMT3B, DOT1L, DPF1, DPF2, DPPA2, DR1, DRAP1, DROSHA, DUX4, DYRK1A, E2F1, E2F2, E2F3, E2F4, E2F5, E2F6, E2F7, E2F8, EBF1, EBF3, EBNA1BP2, EED, EGFR, EGLN2, EGR1, EGR2, EGR3, EHF, EHMT2, ELF1, ELF2, ELF3, ELF4, ELF5, ELK1, ELK3, ELK4, ELL, ELL2, EMSY, EMX1, EOMES, EP400, EPAS1, EPC1, EPO, EPOP, ERCC2, ERCC3, ERCC6, ERF, ERG, ESCO2, ESR1, ESRRA, ETS1, ETS2, ETV1, ETV4, ETV5, ETV6, ETV7, EVX1, EWSR1, EZH1, EZH2, F2RL1, FANCD2, FERD3L, FEV, FEZF1, FLI1, FOS, FOSL1, FOSL2, FOXA1, FOXA2, FOXC1, FOXD2, FOXD3, FOXF1, FOXF2, FOXG1, FOXH1, FOXJ2, FOXK1, FOXK2, FOXM1, FOXO1, FOXO3, FOXO4, FOXP1, FOXP2, FOXP3, FOXQ1, FOXR2, FUS, GABPA, GAPDH, GATA1, GATA2, GATA3, GATA4, GATA6, GATAD1, GATAD2B, GCG, GCSAM, GFI1B, GLI1, GLI2, GLI3, GLI4, GLIS1, GLIS2, GLIS3, GLYR1, GMEB1, GMEB2, GPS2, GREB1, GRHL1, GRHL2, GRHL3, GTF2A2, GTF2B, GTF2E2, GTF2F1, GTF2I, GTF3A, GTF3C1, GTF3C2, GUCY1B1, GZF1, H1-5, H2AX, H2AZ1, H3-3A, H3-3B, HAND1, HAP1, HBP1, HCFC1, HDAC1, HDAC2, HDAC3, HDAC4, HDAC6, HDAC8, HDGF, HECTD1, HES1, HES2, HES4, HES5, HES7, HESX1, HEXIM1, HEY1, HEYL, HHEX, HIC1, HIC2, HIF1A, HINFP, HIRA, HIVEP1, HIVEP3, HJURP, HLF, HLTF, HMBOX1, HMG20A, HMGA1, HMGN1, HMGN3, HNF1A, HNF1B, HNF4A, HNF4G, HNRNPL, HNRNPLL, HOXA1, HOXA10, HOXA11, HOXA13, HOXA2, HOXA4, HOXA5, HOXA6, HOXA7, HOXA9, HOXB1, HOXB13, HOXB2, HOXB4, HOXB5, HOXB6, HOXB7, HOXB8, HOXC11, HOXC13, HOXC6, HOXC8, HOXC9, HOXD1, HOXD11, HOXD13, HOXD4, HOXD9, HP1BP3, HSF1, HSF2, HSF4, ICE1, ICE2, ID1, ID2, ID3, ID4, IGF1R, IKZF1, IKZF2, IKZF5, IL1B, IL1RN, ILK, ING2, ING5, INO80, INSM2, INTS11, INTS3, IRAK1, IRAK4, IRF1, IRF2, IRF3, IRF4, IRF5, IRF8, IRF9, IRX2, IRX3, IRX5, ISL1, ISL2, JARID2, JAZF1, JDP2, JMJD1C, JMJD6, JUN, JUNB, JUND, KAT2A, KAT2B, KAT5, KAT7, KAT8, KCMF1, KDM1A, KDM1B, KDM2B, KDM3A, KDM4A, KDM4B, KDM4C, KDM5A, KDM5B, KDM5C, KDM6B, KLF1, KLF10, KLF11, KLF12, KLF13, KLF15, KLF16, KLF17, KLF3, KLF4, KLF5, KLF6, KLF7, KLF8, KLF9, KMT2A, KMT2B, KMT2D, L3MBTL2, L3MBTL4, LARP7, LCOR, LDB1, LEF1, LEO1, LHX2, LHX3, LHX4, LHX5, LHX6, LIN9, LMNA, LMNB1, LMO1, LMO2, LMTK3, LMX1B, LOXL1, LRWD1, LYL1, MAF, MAFB, MAFF, MAFG, MAFK, MAML3, MAP1LC3A, MAP2K1, MAPK1, MAX, MAZ, MBD2, MBD3, MBD3L2, MBD4, MBOAT4, MBTD1, MCM3, MCM5, MCM7, MDM2, MECOM, MECP2, MED1, MED12, MEF2A, MEF2B, MEF2C, MEF2D, MEIS1, MEIS2, MEIS3, MEN1, MEOX2, MIER1, MITF, MIXL1, MLLT1, MLLT3, MNT, MRE11, MSC, MSX1, MSX2, MTA2, MTA3, MTF1, MXD1, MXD3, MXI1, MYB, MYBL1, MYBL2, MYC, MYCN, MYF5, MYF6, MYH11, MYNN, MYOD1, MYOG, MZF1, NANOG, NBN, NCAPG, NCAPG2, NCOA1, NCOA3, NCOR1, NCOR2, NELFA, NELFE, NEUROD1, NEUROD2, NEUROG2, NEUROG3, NFAT5, NFATC1, NFATC3, NFATC4, NFE2, NFE2L1, NFE2L2, NFE2L3, NFIA, NFIB, NFIC, NFIL3, NFKB1, NFKB2, NFKBIA, NFRKB, NFYA, NFYB, NFYC, NHLH1, NIPBL, NKRF, NKX2-1, NKX2-2, NKX2-3, NKX2-5, NKX2-8, NKX3-1, NKX6-1, NME2, NONO, NOTCH1, NPAT, NR0B2, NR1D1, NR1H2, NR1H3, NR1I2, NR2C2, NR2E3, NR2F1, NR2F2, NR2F6, NR3C1, NR3C2, NR4A1, NR4A2, NR5A2, NRF1, NSD2, NUP98, OGA, OGT, OLFM2, ORC1, ORC2, OSR2, OTX1, OTX2, OVOL2, OVOL3, PAF1, PALB2, PARP1, PATZ1, PAX2, PAX3, PAX5, PAX6, PAX8, PBX1, PBX2, PBX3, PCF11, PCGF1, PCGF2, PCGF5, PCGF6, PDX1, PGBD5, PGR, PHF2, PHF20, PHF6, PHF8, PIAS1, PIAS4, PITX1, PITX3, PKNOX1, PLAG1, PLRG1, PMEL, PML, POLB, POLR2B, POLR2H, POLR2M, POLR3A, POLR3D, POLR3G, POLR3GL, POU2F1, POU2F2, POU3F2, POU5F1, PPARA, PPARD, PPARG, PPARGC1A, PRAME, PRDM1, PRDM10, PRDM11, PRDM12, PRDM14, PRDM2, PRDM4, PRDM6, PRDM9, PRKDC, PROX1, PRPF4, PSIP1, PSMA7, PTPN11, PTTG1, PYGO2, RAC3, RAD21, RAD51, RAG1, RAG2, RARA, RARG, RAX2, RB1, RBAK, RBBP4, RBBP5, RBCK1, RBL1, RBL2, RBP2, RBPJ, RCOR1, REL, RELA, RELB, REPIN1, REST, RFX1, RFX2, RFX5, RFX7, RING1, RLF, RNF2, RORA, RPA1, RPA2, RPE, RUNX1, RUNX1T1, RUNX2, RUNX3, RUVBL1, RXRA, RXRG, RYBP, SALL4, SAP30, SATB1, SCML2, SCRT1, SCRT2, SETD1A, SETDB1, SETX, SF1, SFMBT1, SFPQ, SGF29, SIN3A, SIRT3, SIRT6, SIX1, SIX2, SIX4, SIX5, SKI, SLC22A2, SMAD1, SMAD2, SMAD3, SMAD4, SMAD5, SMARCA1, SMARCA2, SMARCA4, SMARCA5, SMARCB1, SMARCC1, SMARCC2, SMARCE1, SMC1A, SMC3, SMC4, SMN1, SNAI1, SNAI2, SNAPC1, SNAPC2, SNAPC4, SNAPC5, SND1, SNRNP70, SON, SOX10, SOX11, SOX13, SOX15, SOX2, SOX3, SOX4, SOX9, SP1, SP140, SP2, SP3, SP4, SP7, SPDEF, SPI1, SPIB, SPIN1, SRC, SRCAP, SREBF1, SREBF2, SRF, SRPK1, SRPK2, SRSF3, SSRP1, SSU72, STAG1, STAG2, STAT1, STAT2, STAT3, STAT4, STAT5A, STAT5B, STAT6, SUMO1, SUMO2, SUPT20H, SUPT5H, SUZ12, SVIL, TAF1, TAF15, TAF3, TAF7, TAL1, TARDBP, TAT, TBL1X, TBL1XR1, TBP, TBX21, TBX3, TBX5, TBXT, TCF12, TCF21, TCF4, TCF7, TCF7L1, TCF7L2, TCFL5, TDRD3, TEAD1, TEAD2, TEAD4, TERF1, TERF2, TERT, TET2, TET3, TFAM, TFAP2A, TFAP2C, TFAP4, TFCP2, TFDP1, TFDP2, TFE3, TFEB, TGIF1, TGIF2, THAP1, THAP11, THAP4, TIAM1, TLE3, TLX1, TOE1, TOP1, TOP2B, TOX4, TP53, TP63, TP73, TRAF7, TRIM22, TRIM24, TRIM25, TRIM28, TRPS1, TRRAP, TSC22D4, TSHZ1, TTF1, TTF2, UBE2I, UBP1, UBTF, UHRF2, USF1, USF2, USP49, USP7, VDR, VEZF1, WDHD1, WDR5, WIZ, WRNIP1, WT1, WWTR1, XBP1, XRCC4, XRN2, YAP1, YBX1, YBX3, YY1, ZBED1, ZBED4, ZBTB1, ZBTB10, ZBTB11, ZBTB12, ZBTB14, ZBTB16, ZBTB17, ZBTB18, ZBTB2, ZBTB26, ZBTB33, ZBTB39, ZBTB4, ZBTB40, ZBTB42, ZBTB48, ZBTB49, ZBTB6, ZBTB7A, ZBTB7B, ZBTB8A, ZC3H11A, ZC3H8, ZEB1, ZEB2, ZFAT, ZFHX3, ZFP1, ZFP14, ZFP2, ZFP28, ZFP3, ZFP37, ZFP41, ZFP42, ZFP57, ZFP64, ZFP69, ZFP69B, ZFP82, ZFP90, ZFX, ZIC2, ZIK1, ZIM2, ZIM3, ZKSCAN1, ZKSCAN2, ZKSCAN3, ZKSCAN5, ZKSCAN8, ZMIZ1, ZMYM3, ZMYND11, ZMYND8, ZNF10, ZNF100, ZNF101, ZNF114, ZNF12, ZNF121, ZNF124, ZNF132, ZNF133, ZNF134, ZNF135, ZNF136, ZNF138, ZNF140, ZNF141, ZNF143, ZNF146, ZNF154, ZNF157, ZNF16, ZNF165, ZNF169, ZNF17, ZNF175, ZNF18, ZNF180, ZNF181, ZNF182, ZNF184, ZNF189, ZNF19, ZNF197, ZNF2, ZNF202, ZNF205, ZNF207, ZNF211, ZNF212, ZNF214, ZNF217, ZNF22, ZNF222, ZNF223, ZNF224, ZNF225, ZNF235, ZNF236, ZNF239, ZNF24, ZNF248, ZNF25, ZNF250, ZNF254, ZNF257, ZNF26, ZNF260, ZNF263, ZNF264, ZNF266, ZNF267, ZNF273, ZNF274, ZNF28, ZNF280A, ZNF280D, ZNF281, ZNF282, ZNF283, ZNF284, ZNF285, ZNF287, ZNF292, ZNF3, ZNF30, ZNF300, ZNF302, ZNF304, ZNF311, ZNF317, ZNF318, ZNF320, ZNF322, ZNF324, ZNF324B, ZNF329, ZNF331, ZNF333, ZNF334, ZNF335, ZNF337, ZNF33A, ZNF33B, ZNF34, ZNF341, ZNF343, ZNF346, ZNF35, ZNF350, ZNF354A, ZNF354B, ZNF354C, ZNF362, ZNF366, ZNF37A, ZNF382, ZNF383, ZNF384, ZNF391, ZNF394, ZNF395, ZNF398, ZNF407, ZNF41, ZNF410, ZNF414, ZNF417, ZNF418, ZNF419, ZNF423, ZNF425, ZNF429, ZNF430, ZNF431, ZNF432, ZNF433, ZNF436, ZNF438, ZNF439, ZNF44, ZNF440, ZNF441, ZNF442, ZNF445, ZNF449, ZNF45, ZNF454, ZNF460, ZNF467, ZNF468, ZNF479, ZNF48, ZNF480, ZNF483, ZNF484, ZNF485, ZNF486, ZNF488, ZNF490, ZNF492, ZNF496, ZNF501, ZNF502, ZNF506, ZNF512, ZNF513, ZNF516, ZNF518A, ZNF519, ZNF525, ZNF527, ZNF528, ZNF529, ZNF530, ZNF534, ZNF540, ZNF543, ZNF547, ZNF548, ZNF549, ZNF550, ZNF552, ZNF554, ZNF555, ZNF557, ZNF558, ZNF561, ZNF562, ZNF563, ZNF564, ZNF565, ZNF566, ZNF567, ZNF570, ZNF571, ZNF573, ZNF574, ZNF580, ZNF581, ZNF582, ZNF584, ZNF585A, ZNF585B, ZNF586, ZNF587, ZNF589, ZNF592, ZNF595, ZNF596, ZNF597, ZNF600, ZNF605, ZNF610, ZNF611, ZNF613, ZNF614, ZNF615, ZNF616, ZNF618, ZNF619, ZNF620, ZNF623, ZNF626, ZNF627, ZNF639, ZNF641, ZNF644, ZNF649, ZNF654, ZNF662, ZNF664, ZNF667, ZNF669, ZNF671, ZNF674, ZNF675, ZNF680, ZNF681, ZNF682, ZNF684, ZNF687, ZNF69, ZNF692, ZNF695, ZNF697, ZNF7, ZNF701, ZNF705G, ZNF706, ZNF707, ZNF708, ZNF71, ZNF711, ZNF714, ZNF716, ZNF730, ZNF736, ZNF737, ZNF74, ZNF740, ZNF749, ZNF750, ZNF75A, ZNF75D, ZNF76, ZNF764, ZNF765, ZNF766, ZNF768, ZNF770, ZNF774, ZNF776, ZNF777, ZNF778, ZNF780A, ZNF782, ZNF783, ZNF784, ZNF785, ZNF786, ZNF789, ZNF790, ZNF791, ZNF792, ZNF793, ZNF799, ZNF8, ZNF800, ZNF805, ZNF808, ZNF81, ZNF816, ZNF823, ZNF83, ZNF837, ZNF84, ZNF846, ZNF85, ZNF860, ZNF875, ZNF879, ZNF880, ZNF891, ZNF90, ZNF92, ZNF93, ZSCAN16, ZSCAN2, ZSCAN20, ZSCAN22, ZSCAN23, ZSCAN29, ZSCAN31, ZSCAN5A, ZSCAN5B, ZXDB, ZXDC, ZZZ3

Column: 13059_2020_1934_MOESM2_ESM.xlsx-mouse_TF_CR-Unnamed_2
Caption: that are likely regulators of a target gene set by searching for Cistrome DB [1**2**]  Additional file 2: Table S1. Cistrome profile annotation table including TR ChIP-seq and TF motifs
Genes (517): ACTB, AEBP2, AFF3, AFF4, AHR, AICDA, AR, ARID1A, ARID3A, ASCL1, ASCL2, ASH1L, ASH2L, ATF2, ATF3, ATF4, ATF7, ATF7IP, ATOH1, ATRX, AURKB, AUTS2, BACH2, BARX1, BATF, BATF3, BAZ1A, BAZ1B, BCL11A, BCL3, BCL6, BHLHE40, BMAL1, BMI1, BRCA1, BRD2, BRD3, BRD4, BRWD1, CAPG, CBFB, CBX2, CBX3, CBX5, CBX7, CBX8, CDK7, CDK8, CDK9, CDX2, CEBPA, CEBPB, CEBPG, CHD1, CHD2, CHD4, CHD7, CHD8, CHRM2, CLEC4F, CLK1, CLOCK, CREB1, CREBBP, CRX, CRY1, CRY2, CSTF3, CTCF, CTCFL, CTNNB1, CTR9, CUX2, CXXC1, DAXX, DDIT3, DDX5, DICER1, DMC1, DMRT1, DMRTB1, DNMT3A, DNMT3B, DNMT3L, DPPA2, DPY30, DZIP3, E2F1, E2F3, E2F4, E4F1, EBF1, EED, EGR1, EGR2, EHF, EHMT2, ELF1, ELF5, ELK1, ELK3, ELK4, ELL, ELL2, ELL3, EOMES, EP400, EPOP, ERCC3, ERF, ERG, ESR1, ESRRA, ESRRB, ETS1, ETS2, ETV2, ETV6, EZH1, EZH2, FEZF2, FGFR1, FLI1, FOS, FOSB, FOSL2, FOXA1, FOXA2, FOXD3, FOXK1, FOXL2, FOXO1, FOXO3, FOXP3, GABPA, GATA1, GATA2, GATA3, GATA4, GATA6, GFI1, GFI1B, GLI1, GLI3, GPS2, GRHL2, GRHL3, GRIP1, GSK3B, GTF2A1, GTF2B, GTF2E2, GTF2F1, H1-0, H1-3, H2AX, H2AZ1, H3-3B, HAND1, HCFC1, HDAC1, HDAC2, HDAC3, HELLS, HEXIM1, HEY1, HEY2, HIF1A, HIRA, HMGA2, HNF1B, HNF4A, HNRNPL, HOPX, HOXA9, HOXB4, HOXC9, HRAS, HSF1, HSF2, IKZF1, IKZF2, IKZF3, ING1, INO80, INSM1, IRF1, IRF3, IRF4, IRF7, IRF8, ISL1, JARID2, JMJD6, JUN, JUNB, JUND, KANSL3, KAT2B, KAT5, KAT8, KDM1A, KDM2A, KDM2B, KDM3A, KDM4A, KDM4B, KDM4C, KDM4D, KDM5A, KDM5B, KDM5C, KDM6A, KDM6B, KLF1, KLF15, KLF3, KLF4, KLF5, KMT2A, KMT2B, KMT2C, LBR, LDB1, LHX2, LHX3, LMO2, LUZP1, LYL1, MAF, MAFA, MAFF, MAFK, MAPK8, MAX, MAZ, MBD1, MBD2, MBD3, MBD4, MCRS1, MECP2, MED1, MED12, MED23, MEF2A, MEF2C, MEF2D, MEIS1, MEN1, MITF, MLLT3, MRTFA, MRTFB, MSL1, MSL2, MSX1, MTA2, MTF2, MTOR, MXI1, MYB, MYBL1, MYC, MYCN, MYF5, MYO1C, MYOD1, MYOG, MZF1, NANOG, NBN, NCAPD3, NCOA1, NCOA2, NCOA3, NCOR1, NCOR2, NELFA, NELFB, NELFE, NEUROD1, NEUROD2, NFATC1, NFATC2, NFE2, NFE2L2, NFIB, NFIC, NFIL3, NFYA, NFYB, NFYC, NIPBL, NKX2-1, NKX2-5, NKX3-1, NKX3-2, NKX6-1, NLRC5, NLRP3, NOTCH1, NPAS2, NPAS4, NR0B1, NR0B2, NR1D1, NR1D2, NR1H2, NR2F2, NR3C1, NR4A1, NR5A2, NR6A1, NRF1, NSL1, NUCKS1, OGT, OLIG2, ONECUT1, OTX2, OVOL2, PARP1, PARP14, PAX3, PAX5, PAX6, PAX7, PAXIP1, PBX1, PDX1, PER1, PER2, PHC1, PHF19, PHF20, PHOX2A, PITX1, PKNOX1, POLR2B, POLR3A, POLR3D, POLR3G, POLR3GL, POU2F1, POU3F1, POU3F2, POU3F3, POU5F1, PPARA, PPARG, PPARGC1A, PRDM1, PRDM14, PRDM16, PRDM4, PRDM5, PRDM9, PSMB1, PTF1A, PWP1, RAD21, RAD23B, RAD51, RAG1, RAG2, RAP1A, RARA, RARG, RB1, RBBP5, RBFOX2, RBPJ, RBPJL, RCOR1, REL, RELA, RELB, REPIN1, REST, RFX1, RFX2, RFX3, RFX5, RFX6, RNF2, RORA, RORC, RUNX1, RUNX2, RUNX3, RUVBL1, RXRA, RXRG, RYBP, SATB1, SATB2, SCML2, SETDB1, SFMBT1, SIN3A, SIN3B, SIRT1, SIRT6, SIX2, SIX4, SLC5A5, SMAD1, SMAD2, SMAD3, SMAD4, SMARCA4, SMARCA5, SMARCC2, SMC1A, SMC3, SMC5, SMCHD1, SOX10, SOX11, SOX17, SOX2, SOX3, SOX4, SOX6, SOX9, SP1, SPI1, SPIB, SPNS1, SRC, SREBF1, SRF, SRSF1, SRSF2, SS18, STAG1, STAG2, STAT1, STAT2, STAT3, STAT4, STAT5A, STAT5B, STAT6, SUMO1, SUMO2, SUPT5H, SUPT6H, SUV39H1, SUV39H2, SUZ12, TAF1, TAF3, TAF7L, TAF9B, TAL1, TBP, TBX19, TBX20, TBX21, TBX3, TBX5, TBXT, TCF12, TCF4, TCF7, TCF7L1, TDG, TEAD2, TEAD4, TEC, TET1, TET2, TET3, TFAP2A, TFAP2C, TFCP2, TFE3, TGIF1, TGIF2, THAP11, THRA, THRB, TMPRSS4, TNFSF11, TNNI2, TOP2A, TOP2B, TP53, TRIM28, TRIM33, TRIM63, TWIST1, UBTF, USF1, USF2, USP16, UTF1, VDR, WDR5, YAP1, YY1, ZBTB17, ZC3H11A, ZFP42, ZFP57, ZFPM1, ZFX, ZIC2, ZIC3, ZKSCAN1, ZMIZ1, ZNF143, ZNF322, ZNF335, ZNF384

Column: 13059_2020_1934_MOESM2_ESM.xlsx-CistromeDB_motif_set-Unnamed_8
Caption: that are likely regulators of a target gene set by searching for Cistrome DB [1**2**]  Additional file 2: Table S1. Cistrome profile annotation table including TR ChIP-seq and TF motifs
Genes (567): AHR, AIRE, ALX1, ALX3, ALX4, AR, ARID3A, ARID5B, ARNT, ARX, ATF1, ATF2, ATF3, ATF4, ATF5, ATF6, ATF7, BACH1, BACH2, BARHL1, BARHL2, BARX1, BARX2, BATF, BATF3, BCL11A, BCL6, BCL6B, BHLHA15, BHLHE22, BHLHE23, BHLHE40, BHLHE41, BPTF, BRCA1, BSX, CDC5L, CDX1, CDX2, CEBPA, CEBPB, CEBPD, CEBPE, CEBPG, CENPB, CLOCK, CPEB1, CREB3, CREB3L1, CTCF, CUX1, CUX2, DBP, DEAF1, DLX1, DLX2, DLX3, DLX4, DLX5, DLX6, DMBX1, DMRT1, DMRT2, DMRT3, DPRX, DRGX, DUXA, E2F1, E2F2, E2F3, E2F4, E2F6, E2F7, E2F8, E4F1, EGR1, EGR2, EGR3, EGR4, EHF, ELF1, ELF2, ELF3, ELF4, ELF5, ELK1, ELK3, ELK4, EMX1, EMX2, EN1, EN2, EOMES, EPAS1, ERF, ERG, ESR1, ESR2, ESRRA, ESRRG, ESX1, ETS1, ETS2, ETV1, ETV2, ETV3, ETV4, ETV5, ETV6, ETV7, EVX1, EVX2, FEV, FIGLA, FLI1, FLII, FOS, FOSL1, FOXA1, FOXA2, FOXB1, FOXC1, FOXC2, FOXD1, FOXD2, FOXD3, FOXF2, FOXG1, FOXH1, FOXI1, FOXJ2, FOXJ3, FOXK1, FOXL1, FOXN1, FOXO1, FOXO3, FOXO4, FOXO6, FOXP1, FOXP3, GABPA, GABPB1, GATA1, GATA2, GATA3, GATA4, GATA5, GATA6, GBX1, GBX2, GCM1, GCM2, GFI1, GLI1, GLI2, GLI3, GLIS1, GLIS2, GLIS3, GMEB2, GRHL1, GSC, GSC2, GSX1, GSX2, GTF2I, GTF2IRD1, GZF1, HBP1, HES1, HES5, HES7, HESX1, HEY1, HEY2, HIC1, HIC2, HIF1A, HINFP, HLF, HMBOX1, HMGA1, HMGA2, HMGN1, HMX1, HMX2, HMX3, HNF1A, HNF1B, HNF4A, HOMEZ, HOXA1, HOXA10, HOXA13, HOXA2, HOXA3, HOXA4, HOXA5, HOXA6, HOXA7, HOXA9, HOXB13, HOXB2, HOXB3, HOXB5, HOXB6, HOXB9, HOXC10, HOXC11, HOXC12, HOXC13, HOXC4, HOXC5, HOXC8, HOXC9, HOXD11, HOXD12, HOXD13, HOXD3, HOXD8, HSF1, HSF2, HSF4, HSFY2, ID4, IKZF1, IKZF2, INSM1, IRF1, IRF2, IRF3, IRF4, IRF5, IRF6, IRF7, IRF8, IRF9, IRX2, IRX4, IRX5, IRX6, ISL1, ISL2, ISX, JDP2, JUN, JUNB, JUND, KLF12, KLF13, KLF14, KLF15, KLF16, LBX2, LEF1, LHX2, LHX3, LHX4, LHX5, LHX6, LHX9, LMO2, LMX1A, LMX1B, MAF, MAFA, MAFB, MAFF, MAFG, MAFK, MAX, MAZ, MEF2A, MEF2B, MEF2C, MEF2D, MEIS1, MEIS2, MEIS3, MEOX1, MEOX2, MESP1, MGA, MIXL1, MLX, MLXIPL, MNT, MNX1, MSC, MSX1, MSX2, MTF1, MYB, MYBL1, MYBL2, MYC, MYF6, MYOG, MZF1, NANOG, NEUROD1, NEUROD2, NEUROG2, NFAT5, NFATC1, NFATC2, NFATC4, NFE2, NFE2L2, NFIA, NFIB, NFIC, NFIL3, NFIX, NFKB1, NFKB2, NFYA, NHLH1, NKX2-1, NKX2-2, NKX2-3, NKX2-5, NKX2-8, NKX3-1, NKX3-2, NKX6-1, NKX6-2, NOTO, NR0B1, NR1H3, NR1H4, NR1I2, NR2C2, NR2E1, NR2E3, NR2F1, NR2F2, NR2F6, NR3C1, NR3C2, NR4A1, NR4A2, NR6A1, NRL, OLIG1, OLIG2, OLIG3, ONECUT1, ONECUT2, ONECUT3, OSER1, OTX1, OTX2, PATZ1, PAX1, PAX2, PAX3, PAX4, PAX5, PAX6, PAX7, PAX8, PAX9, PBX1, PBX3, PDX1, PGR, PHOX2A, PHOX2B, PITX1, PITX2, PITX3, PKNOX1, PKNOX2, PLAG1, PLAGL1, POLR2B, POU1F1, POU2F1, POU2F2, POU2F3, POU3F1, POU3F2, POU3F3, POU3F4, POU4F1, POU4F2, POU4F3, POU5F1, POU5F1B, POU6F1, POU6F2, PPARA, PPARG, PRDM1, PRDM4, PROP1, PROX1, PRRX1, PRRX2, RARA, RARB, RARG, RAX, RAX2, RBPJ, REL, RELA, REST, RFX1, RFX2, RFX3, RFX4, RFX5, RHOXF1, RORA, RORB, RREB1, RUNX1, RUNX2, RUNX3, RXRA, RXRB, RXRG, SATB1, SCRT1, SCRT2, SF1, SHOX, SHOX2, SIX1, SIX2, SIX3, SIX4, SIX5, SIX6, SMAD1, SMAD3, SMAD4, SNAI2, SOX10, SOX13, SOX14, SOX15, SOX18, SOX2, SOX21, SOX4, SOX5, SOX7, SOX8, SOX9, SP1, SP2, SP3, SP4, SP8, SPDEF, SPI1, SPIB, SPIC, SREBF1, SREBF2, SRF, SRY, STAT1, STAT4, STAT5A, STAT5B, STAT6, TAL1, TBP, TBR1, TBX1, TBX15, TBX18, TBX19, TBX2, TBX20, TBX21, TBX22, TBX4, TBX5, TBXT, TCF12, TCF3, TCF4, TCF7L1, TCF7L2, TEAD1, TEAD2, TEAD3, TEAD4, TEF, TFAP2A, TFAP2B, TFAP2C, TFAP4, TFCP2, TFCP2L1, TFE3, TFEB, TFEC, TGIF1, TGIF2, TGIF2LX, THRA, THRB, TLX2, TP53, TP63, TP73, UBP1, UNCX, USF1, VAX1, VAX2, VDR, VENTX, VSX1, VSX2, WT1, XBP1, YY1, YY2, ZBED1, ZBTB12, ZBTB16, ZBTB18, ZBTB33, ZBTB49, ZBTB6, ZBTB7A, ZBTB7B, ZBTB7C, ZEB1, ZFP42, ZIC1, ZIC2, ZIC3, ZIC4, ZKSCAN3, ZNF143, ZNF217, ZNF219, ZNF232, ZNF263, ZNF282, ZNF333, ZNF35, ZNF350, ZNF354C, ZNF410, ZNF423, ZNF524, ZNF589, ZNF628, ZNF691, ZNF711, ZNF713, ZNF740, ZNF75A, ZNF784, ZNF8, ZSCAN16, ZSCAN4

Column: 13059_2020_1934_MOESM5_ESM.xlsx-human-Unnamed_4
Caption: human target TFs. In addition, we compiled 112 differentially expressed gene sets derived from **5**  Additional file 5: Table S4. TF perturbation DNA microarray meta table for benchmarking the peak-RP and Lisa methods
Genes (23): AR, ASCL1, BCL6, ERG, ESR1, EZH2, GABPA, GATA4, GATA6, KLF5, MYC, NFE2L2, NOTCH1, NR3C1, POU5F1, PPARG, RARA, RARG, REST, SMARCA4, SOX2, STAT1, STAT3
